Paper: PMC9482391
Gene lists read by software from the paper's tables and supplementary files (Rummagene). Names were converted to human gene symbols, whatever the organism studied; row order is not kept.

Column: MGG3-10-e2016-s001.docx-0-Gene
Caption: – that were potentially suitable for stand‐alone GSA diagnostic testing (Table 1, Supplementary Table **S1**)  Supinfo S1  Click here for additional data file
Genes (8): ALDOB, DPYD, F2, F5, FGFR3, HFE, MEFV, SERPINA1

Column: MGG3-10-e2016-s001.docx-2-Gene
Caption: – that were potentially suitable for stand‐alone GSA diagnostic testing (Table 1, Supplementary Table **S1**)  Supinfo S1  Click here for additional data file
Genes (8): ACADM, BTD, CBS, CPT2, FAH, GAA, GALT, GCDH

Column: MGG3-10-e2016-s001.docx-3-Gene
Caption: – that were potentially suitable for stand‐alone GSA diagnostic testing (Table 1, Supplementary Table **S1**)  Supinfo S1  Click here for additional data file
Genes (6): ABCG5, ABCG8, APOB, LDLR, LIPA, PCSK9
